Source: Rummagene, which extracts columns of genes from supplementary tables. Genes are given as human symbols even where the study used another organism, and not in the table's order.

Genes (8): POLR2A, UBC, HPRT1, GAPDH, B2M, ACTB, ATP5F1B, PGK1
Column: main.nxml--Gene_symbol
Caption: from the uterine cervix (C-4I) and obtained according to the flowchart in Fig. 1. **Table 1**  List of primers for reference genes employed in qPCR-analysis. For the cultured C-4I cells, a commercially available reference gene primer sets CYC 1, ATP5B, GAPDH, 18S, ACTB and UBC were used (Primerdesign Ltd., Southampton, UK)GAPDHHPRT1PGK1POLR2AB2MCYC 1ATP5B18SACTBUBC

Paper: PMC7339005
